Paper: PMC8427648
Gene lists read by software from the paper's tables and supplementary files (Rummagene). Names were converted to human gene symbols, whatever the organism studied; row order is not kept.

Column: ao1c03389.nxml--target
Caption: To illustrate this point, **Table 4**  Epigenetic Target Profiling of Public Compound Libraries of Natural ProductsaAPEX1ATMAURKAAURKBBRD2BRD4BRPF1CARM1CDK1CDK2CDK5CDK7CHEK1CHUKCREBBPDAPK3DNMT1DOT1LEHMT2EP300EZH2HDAC1HDAC10HDAC11HDAC2HDAC3HDAC4HDAC5HDAC6HDAC7HDAC8HDAC9JAK2KAT2BKDM1AKDM4AKDM4CKDM4EKDM5AKDM6BL3MBTL1PARGPARP1PKN1PRKAA1PRKCBPRKCDPRKDCPRMT3RPS6KA5SIRT1SIRT2SIRT3TOP2AUSP7
Genes (55): APEX1, ATM, AURKA, AURKB, BRD2, BRD4, BRPF1, CARM1, CDK1, CDK2, CDK5, CDK7, CHEK1, CHUK, CREBBP, DAPK3, DNMT1, DOT1L, EHMT2, EP300, EZH2, HDAC1, HDAC10, HDAC11, HDAC2, HDAC3, HDAC4, HDAC5, HDAC6, HDAC7, HDAC8, HDAC9, JAK2, KAT2B, KDM1A, KDM4A, KDM4C, KDM4E, KDM5A, KDM6B, L3MBTL1, PARG, PARP1, PKN1, PRKAA1, PRKCB, PRKCD, PRKDC, PRMT3, RPS6KA5, SIRT1, SIRT2, SIRT3, TOP2A, USP7
